Source: Rummagene, which extracts columns of genes from supplementary tables. Genes are given as human symbols even where the study used another organism, and not in the table's order.

Genes (6): ZFAND3, HNRNPM, TWF1, VMA21, NHLRC2, ARID4B
Column: 42003_2024_Article_6025.nxml-Table_1-Clone_ID

Paper: PMC10954732
